Gene lists read by software from the paper's tables and supplementary files (Rummagene). Names were converted to human gene symbols, whatever the organism studied; row order is not kept.

Genes (5): VIM, PRLR, DES, PRL, IGFBP1
Column: Table1.DOCX-0-Antibody_against
Caption: Click here for additional data file

Paper: PMC10060884
